Paper: PMC8328565
Gene lists read by software from the paper's tables and supplementary files (Rummagene). Names were converted to human gene symbols, whatever the organism studied; row order is not kept.

Column: v1.xml-Table_1-Gene
Genes (18): CHRNG TRPV4 ACTA1 TNNI2 BICD2 ECEL1 NEB DYNC1H1 TTN ZC4H2 NALCN GMPPB MAGEL2 COL6A1 SCN4A PIEZO2 MYH3 TPM2

Column: v1.xml-Table_1-Gene_1
Genes (9): STAC3 RYR1 MYO18B FBN2 RAPSN KLHL40 GBE1 TNNT3 CACNA1S
